Source: Rummagene, which extracts columns of genes from supplementary tables. Genes are given as human symbols even where the study used another organism, and not in the table's order.

Genes (1147): PERP, TMUB1, VPS13C, CREM, KAZALD1, LY6G5C, UBE2H, WWC1, LAD1, USP7, CENPE, GALNT7, PPP3CB, MLPH, MNAT1, COPB1, MGP, TRAP1, HOXC9, MPC2, HBS1L, SKA1, USP1, SLC39A9, TNNT1, COQ4, COQ8A, MRPL48, PPP6R3, IPO9, RABEPK, PLEKHF1, SORT1, SPECC1, IL1R1, KRT10, SPAG9, SMPD2, STAP2, ELOC, TCEA2, AMZ2, SSNA1, ANAPC5, NDC1, CYTH2, ACOT9, VMA22, TRMT1L, ATXN2, DUS1L, FAAP20, TACO1, CLSPN, EPN1, NAP1L4, TBL3, PKP3, TMEM205, CRK, XBP1, CHD6, BRD7, YY1AP1, PREPL, CA12, PAIP2, PATZ1, MLLT10, LSM10, ANXA2, SNRNP25, SMC1B, PEG10, PTPN2, SUMO3, CCZ1B, FANCI, IMMP1L, ANK3, RAD9A, NANS, DNAJC2, C1orf21, VWA1, ANKRD28, TIMM29, DGKH, LBR, PTPRK, HMOX2, TDP1, DMKN, ANKHD1, RGL2, MCL1, MCM8, CLPTM1, KXD1, LDLRAD4, EXOSC5, MT-ND6, BIRC5, ASAP1, SCAF11, SMDT1, SCCPDH, NDUFA10, TMEM248, AMMECR1, THAP1, PDS5A, ICE1, WDFY1, CDC45, HRAS, CCNQ, IFRD1, UGP2, SSBP3, STAU1, MED17, STK38L, POP7, CCSER2, SNRPC, TAF6, RMND5B, PSMD8, TMEM167B, KIF22, SNRPA1, POLE2, HEBP2, DYNLT3, ABCC11, ZPR1, COG8, PRKAA2, RBM42, COIL, LEO1, ATP6V1D, KHDC1, PNRC2, MAX, RGS3, DNAJC15, UTP6, FHOD1, WWP1, SRSF2, ATP6V1B2, EIF5, PRMT5, CCDC34, CANT1, OSGIN2, EGLN1, EIPR1, PAK1, PREB, WWTR1, ECHS1, APH1A, EIF2B5, DHCR7, ATF6B, DFFA, MED7, ELOA, RCC2, PRPS1, EPN3, NUP214, EPN2, ATRX, NRBP1, CHCHD2, SCAF1, PKN1, ALDH9A1, COA7, RABEP1, MPDU1, CEP41, SULT1A3, KREMEN2, GART, SPATA20, MED24, H2BC11, TRAPPC6A, TBX3, ASPSCR1, ANP32B, DUSP16, AJUBA, IVNS1ABP, PGM3, DNASE1L1, RPP25, SNPH, CCDC43, MAN2B1, LDAF1, TFDP1, PBDC1, GSK3B, MCM3AP, VMA21, EBNA1BP2, PET100, GMEB1, EMC7, CTSA, KPNA2, S100PBP, NSD2, HSPA1A, LYST, PIK3R2, DCTN3, ZNF768, LSM14B, AOPEP, NCAPD3, AP1B1, CEP43, C11orf24, P3H4, TBC1D30, GET1, KLC1, TACR2, UPF3A, APP, ABCB6, UQCC3, UBR7, TPRG1, PRPF6, KDSR, ACTR1A, TIPRL, CENPW, ENOPH1, MIEN1, DNAJC10, IGFBP5, PECR, CMC2, RANBP2, SNAP29, KIDINS220, PPP2R3C, ANKRD12, SBF1, CTDNEP1, HAX1, CYB5D2, TRMT112, NPEPPS, PLPP4, PACSIN2, JKAMP, NCAPH, GPI, H2AC6, PLA2G2A, KMO, CHTF18, DUSP6, BRD9, KLF2, CLK1, IFT43, TXNRD1, NCAPG2, SPG21, SRA1, RTN4IP1, ANXA4, KLC2, CEP350, DIXDC1, FDFT1, ANXA6, CERS2, TIMP1, ARHGDIB, ATG5, LRCH4, DRC9, TBCC, GSE1, CRNKL1, AP4M1, CCT6A, SLC30A5, SLC33A2, SRD5A3, CDADC1, FBXL6, GSTK1, SLC37A4, CRIP2, DCP2, GFPT1, PLEKHM2, MRPL35, TMEM107, RAB27A, SDHA, SPC25, TMC5, DST, ACTN4, IDI1, WDFY2, FXR1, AGR2, XRN2, CDKN2D, ZNF644, SASS6, PPP1R2, TBC1D10B, CRACR2B, CLPB, TMX1, RPS6KA4, ATXN7, HDGFL2, ATP6V1C1, LTB4R, AP2A1, NCAPH2, COX14, NCOA3, MKI67, PNN, TMEM243, TPRKB, NECAB3, UFM1, SKIC8, ACTR6, APMAP, SDCBP, ELK1, UQCC1, POLR3D, PIF1, AFG3L2, UQCC6, SPINT2, PKNOX1, NUPR2, MAP3K11, ISG15, EXT1, DDX10, TMEM170A, SUPT20H, TOMM70, PLK2, SOX4, ADAM15, PPP2R2A, MICU2, RPP25L, LENG8, RIC8B, DONSON, DENND1B, CDK11B, ATP6V0B, ABLIM1, TDG, SIRAL1, TRIOBP, KLF3, PTP4A2, ACOT7, SLC6A9, CEP131, MTFMT, CREBL2, SRSF11, AP2B1, VTA1, FNBP1L, MORC4, ABCA2, YWHAH, IZUMO4, RSF1, BAZ2B, C1orf115, BAZ2A, ARL4A, SMIM12, PPIC, UHRF1, PTBP1, H2AX, PANK3, UBE2C, CCDC57, RBM12, DPAGT1, KDM5A, LRRC8B, DEGS2, TATDN3, RND3, KRABD5, IRX5, MEGF9, SLX9, DBF4, DSN1, RBBP6, C18orf32, SELENBP1, TMEM87A, SLC1A7, CTDSPL, POM121C, EPS15L1, LATS1, PTPRA, ZNF444, UBXN11, THOC2, H1-0, GSTZ1, TMEM115, BCAT2, CHPT1, ABHD16A, LMCD1, CSTF3, HNRNPAB, TCF19, CDK1, THBS1, FKBP4, GUCY1A2, CERS6, SPCS3, SFXN1, TMEM44, TROAP, SH3BGRL, NUP160, TMSB4X, FAM216A, ATP1A1, CENPF, DNAJC17, C1orf56, GGCX, HES6, GLMP, RHOB, RSRC1, SUCLA2, CTCF, AMD1, TAF1D, CRAT, SPDEF, HSP90AA1, TMEM208, POLDIP2, DYNC1I2, ONECUT2, SCOC, CDC42EP1, TDO2, CALCOCO2, RRM2, RPUSD4, MGAT2, MCM2, CDK2AP1, MRPS11, ACVR2A, NUCB2, EPAS1, RHEB, USP36, MXD3, STN1, C14orf119, GUSB, NHERF2, VDR, ZBTB44, EIF4B, TTC39A, TARBP1, POMP, TMA16, ARHGEF3, RAB5C, CALML4, APEX2, DYNLL1, NDST2, ZNF91, MCEE, IFRD2, SLC2A8, MAGOH, DYNLL2, CPTP, SND1, MYNN, ZNF239, ZNF148, PCK2, CHPF, UTP11, MT-ND4L, GRN, PGCKA1, VCF2, BAG1, MGAT4B, NFKBIL1, CS, MBOAT2, ARV1, RELA, MED16, ZNF175, GALNT6, SLK, RALGAPB, CDK2, CMTM4, TMEM123, PRRT3, FAM110C, ZNF121, TFF1, POLD4, PRP4K, EPB41L4A, POLR2L, ZNF562, EFHD1, CYB5R3, NASP, S100A6, NUP50, ALG5, EZH2, CD151, TSTD1, ACSL1, RAD50, UQCC2, NQO2, RNF167, TTC5, MON1A, BZW1, MAP7D1, C8orf33, PTMS, CAMK2D, MAPK1IP1L, CAPN1, SMIM13, ARF6, BSCL2, LEMD2, REXO1, RAP1A, SOCS6, HID1, CNN2, ATP1B1, POC1A, FDX1, EHMT1, EIF2S3, TC2N, MUCL1, ANKRD54, VPS18, H2BC5, SACK1D, PGK1, ANAPC7, UBE2S, CARHSP1, SLC16A6, SLC25A4, AKR7A3, IFT122, TOMM40L, SSH3, GPBP1, AGGF1, HERC1, SEC61A1, TSPAN4, EFHC1, PDXK, TMEM42, TM4SF1, PGD, NR4A2, FAM219B, IRS1, CIAO2A, FRA10AC1, PXMP4, ZNF76, ARL6IP1, FGFR1OP2, RPF1, ABCA5, ACOT4, SYNE4, EPS8, SPTY2D1, PSMA1, DCTN6, ZC3H7A, PRC1, MYO6, MTR, SCP2, TMPO, PTPN12, CPNE1, ALDH6A1, WDR45, TEX9, SYTL1, MRPL4, MKNK2, GPX4, EDF1, PTPRJ, BLVRB, ID2, CDK12, ANXA7, MIF4GD, PBK, DNAJA2, MGST3, TMED1, ZFP36L1, ZDHHC12, EIF2AK1, SLIRP, IQGAP2, CEBPA, AKR7A2, FAM241A, FASN, SRSF5, MRPL32, HDAC2, GRK2, NUFIP1, ZNF480, NRIP1, SYAP1, GHR, ZNG1B, XRCC5, LETM1, VCF1, DIMT1, DNA2, TRAF3, PPP1R13L, CDKN1B, RCCD1, TES, ARL6IP5, SLC29A1, GLTP, RFX5, ADCY6, AHCYL1, PTS, POLE3, CKMT1B, ADIRF, LRATD2, ZNF688, LRRC59, YPEL5, MARCKSL1, NUP155, S100A10, TECR, TAOK3, CKS2, CEP85, BUB3, TRMT1, ROCK1, LARS1, UBE2T, MXD4, TBC1D20, RAB22A, LCMT1, AFTPH, HELLS, PABPC4, RNF220, GTF2F2, LEPROT, MIDEAS, RBCK1, MRPL37, AKT1, UBE2E3, SQOR, TNFRSF12A, ACAP3, ACP2, LRRC31, H1-10, PEX39, LRRC40, FAM110A, STARD10, PDCD6IP, TPD52, VRK1, MT-ND5, C1orf198, LNPK, PIP4P1, QPRT, PSMD14, PEX11B, PRELID1, BOLA3, DHFR, CABLES1, E2F6, LYPD3, USP15, PBX1, RAB27B, RIF1, ATP6AP1, CISD2, HACL2, TAF10, KRT7, GATD1, MRPL58, MMAB, EMP2, RABL3, MST1R, H1-3, MAST2, FOXRED2, FANCA, THAP11, WSB2, ITPA, RGS19, LSM4, CCZ1, ASCC3, SCRIB, MARK2, TEDC1, MDP1, PKIB, KIFC1, ARHGAP29, SLC7A11, UFD1, WDR18, TMEM54, AIMP1, ARID1B, GGA3, ELOF1, CAPRIN1, GRHPR, NOP58, STIP1, RDH10, MAP3K5, DCAF13, NOL10, KDM6B, ALDH16A1, NEURL1B, BLNK, PPP6C, ATG4D, ATF1, KANK2, SUGP2, MYEF2, CERT1, MT-ND2, SLC48A1, CLDN4, LENG1, KTN1, TRIM28, TLE1, NSF, RBIS, MTHFS, KIAA1191, ODC1, TRIP11, RBM39, TUBA1B, IRF2BP2, INHBB, ANKRD39, RPL26L1, PTTG1, MOB1A, APOOL, SGCE, MIB1, SBNO2, CRBN, HAUS3, NUSAP1, NDFIP1, CIZ1, TRAF4, LAS1L, CKAP2, PSMD7, LMAN2L, IGFBP2, ATP8B1, PCYT1A, ENC1, LZIC, QDPR, OXA1L, BMI1, TEX264, TBL1XR1, ECHDC2, SLC16A5, NUDT4, VGF, DRC12, SYNGR1, ABHD11, ASPH, RNF4, LGALS1, CENPU, PLEKHH3, ZBTB25, DDX47, ZNF704, NF1, NBL1, CCNF, SAT1, CLU, TEKT5, NAA60, PCNX3, OSBPL2, CCDC120, ZNF22, EGR1, SFT2D1, ACTN1, SLC43A3, OSTF1, PLPP2, DVL3, PPIL3, DDHD1, SPRY1, H2BC9, TSKU, RNF115, ZMYM2, SPPL2A, TIMMDC1, SPTSSA, COX17, RAD17, CINP, INTS8, RTF2, HSPD1, ANKRD50, MFF, RAD21, ELF3, LGALS3, TGIF1, STRN4, SEPTIN9, TRMT10C, CCDC160, AAMDC, MT2A, CYBA, PIK3CB, PROSER3, POP5, PSME2, ELL2, ARHGAP11A, C1orf52, TIMM8A, ALDH4A1, MFSD2A, SERINC2, YAF2, ST3GAL5, SFMBT2, LYPLA1, TNFSF10, ZFYVE21, PRADC1, TERF1, VPS26B, DHRS12, MAP9, UBE2M, NOB1, VAMP8, HMCES, ATXN1, RPL12, MUTYH, CREB3L4, FLNB, KDM5B, OLA1, TASOR, FOXP1, POLR1G, LMO4, SNAPC2, ITSN2, GPRC5A, MAPK1, HYI, KIF5B, NETO2, TAF7, TGIF2, NRK, HES4, NT5DC2, OARD1, CCT8, MRPL34, ZNRD2, UNG, MAPRE1, SVIL, RBFOX2, TMLHE, ZFP36L2, DOHH, MAK16, CLINT1, USF2, ABHD14A, ATP2C2, WASF2, TEX30, BZW2, DOCK5, MRM2, JOSD2, C12orf57, SMPDL3A, G3BP2, CCDC107, KIFBP, H2AC25, NSUN5, TRIM16, HIRIP3, AGPAT1, HMGCS1, THAP12, PHIP, FAM219A, SLPI, ATP5F1D, TMEM14A, TMED5, SYF2, FEM1B, BDP1, EGLN3, ARMC1, FERRY3, TAX1BP1, POMGNT1, GABARAPL2, MPV17L, PIGH, CAPN8, MED28, BCL9L, RAB5A, SLC12A2, GINS2, RCC1L, MPG, PILRB, SPHK1, ANXA5, VAPA, ZNF280D, ARFGEF3, PPP5C, WNK1, SRI, PIGM, ARHGAP8, RBM47, MRPL51, SVBP, GUCY1A1, FIS1, BCAS2, PDK3, DDAH2, BAMBI, FIBP, NKAP, EEF2K, KLF6, UBXN6, NCBP2AS2, SYCE2, SFSWAP, SLC52A2, C1QBP, CDC42BPA, TYW3, PLA2G12A, SLC2A10, H4C3, PRPSAP2, H2AC20, TFAP2A, RBM14, UCHL5, SMTN, HILPDA, FOXM1, GTF2H3, UBXN2B, SLC4A1AP, EMD, SAV1, DKC1, PAFAH1B1, RAD23A, IFT25, TMEM41A, HS6ST2, PYCARD, ZNF703, PRXL2A, FUT8, KDF1, U2AF2, LDLRAP1, GGT6, PEX13, KNL1, FLNA, PPFIBP1, PPP2R5C, MICALL1, ZBED4, SPRING1, SUCO, WDR70, PKMYT1, TSSC4, MRPL23, SAR1B, ABHD12, PRRG4, PDK2, METRN, KCNMA1, TMEM63A, GTSE1, UBE2Q1, WDR5, TTLL7, DPH6, CACYBP, S100A13, PNPLA2, PTPA, ENAH, TBC1D9B, MOSPD1, C21orf58, MAP3K20, HEMK1, NUP98, ISG20, S1PR3, ANXA9, PDE7A, GLI3, RRN3, MPHOSPH6, YPEL3, RAB8A, PHLDA2, TRAF3IP2, SNX13, LMF2, AP3D1, PLPP5, CHMP6, R3HDM1, LSG1
Column: crc-24-0272_supplementary_table_s10_suppst10.xlsx-Comparison-Supplementary_Table_S10_Gene_co-expression_with_TDO2_list_of_single-cell_RNA-seq_for_MDA-MB-453_treated_with_Vehicle

Paper: PMC11484926
